Paper: PMC4903998
Gene lists read by software from the paper's tables and supplementary files (Rummagene). Names were converted to human gene symbols, whatever the organism studied; row order is not kept.

Column: table_1.docx-0-ACP5
Caption: Click here for additional data file
Genes (39): ADA, ADAR, AICDA, AIRE, AK2, AP3B1, AP3D1, APOL1, ATM, B2M, BCL10, BLM, BLNK, BLOC1S6, BTK, C1QA, C1QB, C1QC, C1R, C1S, C2, C3, C4A, C4B, C5, C6, C7, C8A, C8B, C8G, C9, CARD11, CARD14, CARD9, CASP10, CASP8, CCBE1, CD19, CD247

Column: table_1.docx-0-CD27
Caption: Click here for additional data file
Genes (39): CD3D, CD3E, CD3G, CD40, CD40LG, CD46, CD59, CD70, CD79A, CD79B, CD81, CD8A, CEBPE, CFB, CFD, CFH, CFHR1, CFI, CFP, CIB1, CIITA, CLPB, COLEC11, COPA, CORO1A, CR2, CSF2RA, CSF2RB, CTLA4, CTPS1, CXCR4, CYBA, CYBB, DCLRE1B, DCLRE1C, DKC1, DNMT3B, DOCK2, DOCK8

Column: table_1.docx-0-ELANE
Caption: Click here for additional data file
Genes (37): ERBIN, FADD, FAS, FASLG, FCN3, FERMT3, FOXN1, FOXP3, G6PC3, G6PD, GATA2, GFI1, GINS1, HAX1, IFIH1, IFNGR1, IFNGR2, IGLL1, IKBKB, IKBKG, IKZF1, IL10, IL10RA, IL10RB, IL12B, IL12RB1, IL12RB2, IL17F, IL17RA, IL17RC, IL18, IL1RN, IL21, IL21R, IL2RA, IL2RG, IL36RN

Column: table_1.docx-0-IL7R
Caption: Click here for additional data file
Genes (39): INO80, IRAK4, IRF3, IRF4, IRF7, IRF8, ISG15, ITCH, ITGAX, ITGB2, ITK, JAGN1, JAK3, KRAS, LAMTOR2, LCK, LIG1, LIG4, LIPA, LPIN2, LRBA, LYST, MAGT1, MALT1, MAP3K14, MASP1, MASP2, MBL2, MCM4, MEFV, MOGS, MPO, MRE11, MRTFA, MSN, MVK, MYD88, NBN, NCF1

Column: table_1.docx-0-NCF2
Caption: Click here for additional data file
Genes (38): NCF4, NFAT5, NFKB1, NFKB2, NHEJ1, NHP2, NLRC4, NLRP12, NLRP3, NOD2, NOP10, NRAS, ORAI1, PCNA, PGM3, PIK3CD, PIK3R1, PLCG2, PMS2, PNP, POLE, PRF1, PRKCD, PRKDC, PSMB8, PSTPIP1, PTPN6, PTPRC, RAB27A, RAC1, RAC2, RAG1, RAG2, RBCK1, RFX5, RFXANK, RFXAP, RHOH

Column: table_1.docx-0-RNASEH2A
Caption: Click here for additional data file
Genes (38): RNASEH2C, RNASEL, RNF168, RNF31, RORC, RPSA, RTEL1, SAMHD1, SBDS, SERPING1, SH2D1A, SKIC3, SLC11A1, SLC35C1, SMARCAL1, SP110, SPINK5, STAT1, STAT2, STAT3, STAT5B, STIM1, STK4, STX11, STXBP2, TADA2A, TAP1, TAP2, TAPBP, TBK1, TBX1, TCF3, TECR, TERT, TGFBR1, TGFBR2, TICAM1, TINF2

Column: table_1.docx-0-TLR3
Caption: Click here for additional data file
Genes (27): NCOR2, SKIC3, STING1, TMC6, TMC8, TNFRSF13B, TNFRSF13C, TNFRSF1A, TNFRSF4, TNFSF12, TRAF3, TRAF3IP2, TREX1, TTC7A, TYK2, UNC119, UNC13D, UNC93B1, UNG, USB1, VPS45, WAS, WIPF1, XIAP, XRCC4, ZAP70, ZBTB24

Column: table_6.docx-0-Genes
Caption: Click here for additional data file
Genes (15): AP3D1, CIITA, DCLRE1C, DNMT3B, FAS, FASLG, HAX1, IRF3, LIG4, LRBA, NFAT5, PGM3, PLCG2, POLE, TRAF3IP2

Column: table_5.docx-0-Gene
Caption: Click here for additional data file
Genes (30): AP3D1, C5, C6, CIITA, DCLRE1C, DNMT3B, DOCK8, FAS, FASLG, HAX1, IL12RB1, IRF3, IRF7, LIG4, LRBA, MRTFA, NCF2, NFAT5, NLRC4, ORAI1, PGM3, PLCG2, PMS2, POLE, PRF1, SERPING1, SPINK5, STXBP2, TMC8, TRAF3IP2

Column: table_2.docx-0-Gene
Caption: Click here for additional data file
Genes (11): CTLA4, DOCK8, IKZF1, LRBA, NFKB1, PIK3CD, PRF1, RAG1, RAG2, STAT3, STXBP2
